Gene lists read by software from the paper's tables and supplementary files (Rummagene). Names were converted to human gene symbols, whatever the organism studied; row order is not kept.

Genes (2277): A2ML1, A4GALT, AARS1, AASS, ABCA3, ABCC3, ABCC8, ABCF1, ABCG1, ABHD12B, ABLIM1, ABLIM2, ACAP1, ACBD7, ACOT4, ACOT7, ACOXL, ACP6, ACP7, ACTA1, ACTG2, ACTL6B, ACTL8, ACTN3, ACTRT3, ADA2, ADAD2, ADAM11, ADAM8, ADAMTS16, ADAMTS19, ADAP1, ADCK1, ADCY1, ADCY2, ADCY8, ADCYAP1R1, ADD2, ADGRF3, ADGRG2, ADGRG5, ADGRV1, ADISSP, ADM, ADM2, ADM5, ADRA1A, ADRA2B, ADRA2C, ADSS2, ADTRP, AEN, AGBL2, AGMAT, AGO2, AGPAT5, AHR, AHSG, AHSP, AIF1L, AIFM2, AJAP1, AK4, AK5, AKAP1, AKNA, ALDH1A3, ALDH1B1, ALDH3A1, ALDH4A1, ALDOC, ALG1, ALKAL1, ALKAL2, ALMS1, ALOX12B, ALOX15, ALOXE3, ALPG, ALPL, AMD1, AMDHD2, AMER1, AMIGO1, AMZ1, ANAPC1, ANK1, ANKEF1, ANKRD13B, ANKRD18A, ANKRD24, ANKRD27, ANKRD28, ANKRD34B, ANKRD35, ANKS1B, ANKS6, ANO2, ANO9, ANOS1, ANXA3, AOC2, AOC3, AOX1, AP1M2, AP1S3, AP3B2, APCDD1L, APELA, APLN, AQP11, AR, ARAP2, ARC, ARFGEF1, ARFGEF3, ARHGAP27, ARHGAP44, ARHGAP45, ARHGAP9, ARHGEF19, ARHGEF28, ARHGEF35, ARHGEF4, ARHGEF5, ARID3B, ARL11, ARL17A, ARL5C, ARMC6, ARRB2, ARSG, ART3, ARTN, ARVCF, ASB12, ASB2, ASCL1, ASNS, ASPNAT, ASS1, ASTL, ASXL2, ATAD5, ATIC, ATP10B, ATP13A2, ATP1A2, ATP1A3, ATP2B2, ATP2B3, ATP2C2, ATP4A, ATP6V0A4, ATP6V0E2, ATP8A1, ATP8A2, ATP8B1, ATXN7L1, AUNIP, AUTS2, AVEN, AVPR1B, AXIN1, AZGP1, AZIN1, B3GALT1, B3GALT5, B3GAT1, B3GNT3, B3GNT4, B3GNT7, BATF2, BCAM, BCL2, BCL2L11, BCL2L14, BCO1, BCR, BDH1, BEND3, BEND4, BEST2, BEST4, BEX2, BHLHA15, BHLHE41, BICDL1, BICDL2, BLM, BLTP3A, BMAL2, BMP8B, BNC2, BOLL, BOP1, BPTF, BRAF, BRCA1, BRCA2, BRINP1, BRSK2, BSN, BSND, BSPRY, BTBD17, BTK, BTNL8, BUB1, BUB1B, C10orf105, C10orf95, C11orf42, C11orf52, C11orf86, C16orf54, C16orf89, C1QBP, C1QL2, C1orf115, C1orf116, C1orf167, C1orf210, C1orf87, C1orf94, C2CD4A, C2orf15, C2orf78, C2orf80, C4orf36, C5orf58, C6orf132, C6orf141, C8orf34, CA11, CA4, CA7, CACNA1E, CACNA1H, CACNA1I, CACNA2D3, CACNG5, CACYBP, CAD, CADM2, CADPS, CADPS2, CALB1, CALCR, CALN1, CAMK2N2, CAMKK2, CAMKV, CAMSAP3, CAPN11, CAPN13, CAPN6, CARD10, CARD11, CARMIL1, CARMIL2, CARMIL3, CARS1, CASR, CASZ1, CATSPER4, CATSPERB, CAV1, CBFA2T3, CBLC, CBR1, CBS, CBX2, CBX7, CBY2, CCBE1, CCDC110, CCDC122, CCDC137, CCDC144A, CCDC149, CCDC172, CCDC177, CCDC181, CCDC27, CCDC77, CCDC78, CCDC88B, CCDC88C, CCKBR, CCL26, CCM2L, CCN2, CCNI2, CCR4, CCR6, CCSER1, CCT5, CD164L2, CD200, CD247, CD2AP, CD300A, CD38, CD86, CD8A, CD9, CDA, CDC25A, CDC50B, CDC6, CDCA5, CDCP1, CDH1, CDH26, CDH3, CDH4, CDH9, CDHR5, CDON, CDS1, CDT1, CEACAM1, CEBPZ, CEBPZOS, CECR2, CELF5, CELSR1, CELSR2, CEND1, CENPU, CER1, CFAP263, CFAP298, CFAP65, CFAP69, CFAP77, CFAP91, CFAP92, CFAP95, CFAP96, CFB, CGN, CGREF1, CH25H, CHAC1, CHADL, CHAF1A, CHAF1B, CHD5, CHDH, CHEK1, CHGA, CHML, CHMP4C, CHODL, CHRDL1, CHRDL2, CHRNA3, CHRNA4, CHRNA5, CHRNB2, CHRNB4, CHST13, CHST4, CHST8, CIART, CITED4, CKMT1A, CKMT1B, CKMT2, CLCN1, CLDN1, CLDN10, CLDN19, CLDN3, CLDN4, CLDN6, CLDN7, CLDN9, CLEC2A, CLIC5, CLUH, CMKLR2, CNDP2, CNIH3, CNKSR1, CNKSR2, CNMD, CNN2, CNNM2, CNOT1, CNTN2, CNTN3, CNTNAP3, CNTNAP3B, CNTNAP5, COA7, COBL, COL12A1, COL14A1, COL17A1, COL20A1, COL8A1, COL9A1, COMT, COQ2, COQ8A, CORO2B, COX20, CP, CPNE4, CPNE7, CPNE9, CPZ, CR1, CR2, CRABP1, CRACR2A, CRACR2B, CRB3, CREG2, CRHR2, CRIP3, CRIPTO, CRYBG2, CRYM, CSE1L, CSMD2, CSNK2A3, CSPG5, CTAGE15, CTAGE4, CTNNA3, CTRL, CUX2, CUZD1, CXADR, CXCL16, CXCL3, CXCL6, CXCR2, CXCR6, CYB5R5, CYFIP2, CYP26A1, CYP2A13, CYP2B6, CYP2S1, CYP2W1, CYP4F22, DACT2, DAPK2, DAZAP1, DAZL, DBNDD1, DBNDD2, DCAF1, DCAF12L1, DCLK1, DCLK3, DCLRE1A, DCX, DDAH1, DDI2, DDIAS, DDIT4L, DDR1, DDX11, DDX21, DDX25, DDX27, DDX46, DDX54, DEGS2, DENND1C, DERL3, DFFA, DGKE, DGKG, DHRS11, DHRS3, DHTKD1, DHX33, DHX37, DHX58, DHX9, DIAPH2, DIO1, DISP2, DISP3, DKC1, DLEC1, DLEU7, DLGAP1, DLGAP2, DLGAP5, DLL4, DLX3, DLX4, DMD, DMKN, DNA2, DNAH11, DNAH5, DNAJB6, DNAJC11, DNAJC5G, DNER, DNMT3B, DNMT3L, DOC2A, DOCK10, DOCK3, DPEP1, DPH2, DPP3, DPP6, DPPA2, DPPA4, DRC11, DRC4, DSCC1, DST, DTL, DTNA, DTWD2, DTX2, DUSP16, DUSP2, DYDC2, DYNAP, DYSF, E2F2, E2F7, EAF2, EARS2, ECEL1, ECPAS, EDA, EDN3, EFL1, EGR2, EHMT2, EIF2AK4, EIF3A, EIF3B, EIF3C, EIF3CL, EIF3D, EIF4E1B, EIF4E3, EIF4G1, ELAPOR1, ELAVL2, ELF3, ELFN2, ELMO3, ELOVL7, EMB, EME2, EMX1, ENHO, ENO2, ENOPH1, ENPP4, ENPP5, ENTPD2, ENTREP1, EPB41L4B, EPCAM, EPHA1, EPHA10, EPHA8, EPHX3, EPN3, EPPIN, EPPK1, EPRS1, EPS8L1, ERBB2, ERBB3, ERCC6L, ERICH1, ERICH5, ERMN, ERN2, ERVMER34-1, ESCO1, ESF1, ESPN, ESRP1, ESRP2, ESYT3, ETNPPL, EVA1C, EXO1, EXOC6, EXOSC5, EXPH5, EYA2, EZR, F11R, F13A1, F8, FA2H, FAAH, FAAH2, FADS3, FAM110C, FAM111A, FAM111B, FAM124A, FAM124B, FAM131B, FAM13C, FAM169A, FAM184A, FAM20C, FAM221A, FAM222B, FAM241B, FAM3B, FAM81A, FANCA, FANCD2, FAR2, FASTKD4, FAT2, FAT3, FAXC, FBL, FBP1, FBXL16, FBXO25, FBXO27, FBXO41, FBXW12, FCHO1, FCRL5, FDXR, FERMT1, FEZF1, FGD4, FGF11, FGF12, FGF13, FGF2, FGF21, FGF22, FGF4, FGFBP3, FGFR4, FGR, FHDC1, FHIP1A, FHL2, FIG4, FKBP4, FKBP5, FLAD1, FLT3, FLT4, FLVCR1, FLVCR2, FMNL1, FN3K, FNBP1L, FNDC10, FNDC7, FNDC8, FOSL1, FOXA3, FOXB2, FOXD3, FOXH1, FOXI2, FOXI3, FOXL2NB, FOXN3, FOXN4, FOXO1, FPR2, FRAT2, FRMD3, FRMD5, FRMPD1, FRY, FSTL4, FTSJ3, FUCA1, FUT1, FUT2, FUT9, FXYD1, FZD3, FZD5, G3BP1, GAB4, GABBR2, GABRA3, GABRA5, GABRB3, GABRD, GABRG1, GABRP, GABRQ, GABRR1, GAL, GAL3ST1, GAL3ST3, GALNT12, GALNT17, GALNT18, GALNT3, GALNT8, GALR1, GAN, GARIN1B, GART, GASK1A, GC, GCAT, GCDH, GCH1, GCHFR, GCN1, GCNT2, GCNT4, GDPD2, GEMIN4, GEMIN5, GIGYF1, GINS1, GINS3, GINS4, GIPC2, GJB3, GJB5, GJC1, GKAP1, GLB1L2, GLB1L3, GLDC, GLI1, GLIPR1L1, GLP1R, GLRA2, GLS2, GLT1D1, GLT6D1, GMEB1, GMPS, GNA14, GNAO1, GNAZ, GNL3, GNL3L, GNPNAT1, GOLGA6C, GOLGA6D, GOLGA7B, GOLPH3L, GOLT1A, GP6, GPAT3, GPATCH4, GPC4, GPD1, GPHA2, GPI, GPLD1, GPNMB, GPR139, GPR143, GPR160, GPR176, GPR179, GPR26, GPR37L1, GPR6, GPR62, GPR78, GPRIN3, GRAMD2A, GRAMD2B, GRB14, GRB7, GRHL1, GRHL2, GRIA4, GRID2, GRIK3, GRIK5, GRIN1, GRIN2B, GRM4, GRPR, GRTP1, GRWD1, GTF2E1, GTPBP6, H3C12, HACL1, HAP1, HAPLN3, HAS3, HASPIN, HBQ1, HCFC1, HCK, HCN1, HCN4, HEATR1, HEATR4, HECW1, HELLS, HERC5, HES2, HES3, HES6, HGH1, HHATL, HHLA1, HID1, HIVEP2, HJURP, HJV, HK2, HLA-DMB, HLA-DOA, HLA-DRA, HLA-G, HMCN2, HMGA1, HMGB3, HMGN5, HMMR, HMX2, HNF1A, HNF4G, HOMER1, HOMER2, HOOK1, HPCAL4, HPN, HPSE, HRH2, HRH3, HRK, HS3ST5, HS6ST1, HS6ST3, HSD11B2, HSP90AA1, HSP90AB1, HSPA4, HSPA4L, HSPA8, HSPA9, HSPD1, HSPH1, HTR1A, HTR1B, HTR2C, HTR6, HTR7, HTRA4, HYKK, ICA1, ICAM3, ICOSLG, IDH1, IDO1, IFIH1, IFIT2, IFNL1, IFNL2, IFNLR1, IGF2BP3, IGFBP6, IGFBPL1, IGFLR1, IGSF21, IGSF8, IGSF9B, IKZF1, IL12RB2, IL15RA, IL16, IL17C, IL17RB, IL17REL, IL1A, IL20RA, IL21R, IL34, ILDR1, ILDR2, INHBE, INKA2, INO80D, INPP5D, INSM1, INTS13, IPCEF1, IPO11, IPO4, IPO5, IQGAP2, IQSEC2, IRF5, IRF6, IRS2, IRS4, IRX2, ITGA2, ITGA6, ITGA7, ITGAM, ITGB4, ITIH5, ITK, ITPK1, ITPR2, ITPR3, ITPRID1, JADE1, JADE3, JAG2, JAKMIP1, JAKMIP3, JARID2, JMJD1C, JMY, JPH1, JPH3, JRK, KANK1, KAT7, KATNB1, KBTBD11, KBTBD8, KCNB1, KCNB2, KCND2, KCNF1, KCNG3, KCNH4, KCNH6, KCNJ11, KCNJ15, KCNK1, KCNK12, KCNK13, KCNK17, KCNK5, KCNK6, KCNMB1, KCNN4, KCNQ3, KCNQ4, KCNS3, KCNV2, KCTD8, KDF1, KDM2B, KDM4A, KDM6A, KHDRBS2, KHK, KIAA0040, KIAA0319, KIAA0408, KIAA0825, KIAA1958, KICS2, KIF17, KIF19, KIF1A, KIF21A, KIF5A, KIT, KLB, KLC3, KLF4, KLHDC7A, KLHL35, KLHL36, KLK10, KLK13, KLK14, KLK5, KLKB1, KLRF2, KLRG1, KLRG2, KNOP1, KRT17, KRT7, KRTCAP3, KRTDAP, KSR2, L1TD1, L2HGDH, L3MBTL4, LACC1, LAD1, LAMC2, LAMP5, LARGE1, LARGE2, LARP1, LARP7, LARS1, LARS2, LBP, LCK, LCN10, LCN12, LDHC, LDLRAP1, LEFTY1, LEO1, LFNG, LGALS3BP, LGI2, LGR6, LHFPL4, LHPP, LHX6, LIF, LIG3, LIN28A, LINC02210-CRHR1, LINGO3, LLGL2, LMNTD2, LMOD1, LMTK1, LONRF2, LOXHD1, LPAR3, LPL, LRAT, LRATD1, LRATD2, LRBA, LRFN2, LRFN4, LRGUK, LRIG1, LRP8, LRPPRC, LRRC15, LRRC26, LRRC38, LRRC3B, LRRC4, LRRC56, LRRC61, LRRC8B, LRRC8D, LRRC8E, LRRN1, LSG1, LSR, LUZP2, LYAR, LYPD3, LYPD5, LZTS3, MACC1, MACF1, MACROD2, MAD2L2, MAGED4B, MAGI1, MAGI2, MAK16, MAL2, MANEAL, MANSC1, MAOB, MAP1LC3C, MAP2K6, MAP3K21, MAP3K5, MAP3K9, MAP6, MAP7, MAP7D2, MAPK8IP1, MAPKAPK3, MARS2, MARVELD2, MARVELD3, MAT1A, MATK, MB21D2, MBOAT1, MBP, MBTD1, MCCC2, MCF2, MCF2L, MCM10, MCM2, MCM3, MCM4, MCM5, MCM6, MCM7, MCM8, MCOLN2, MCTP1, MDN1, ME2, MED14, MEDAG, MEGF11, MEIOB, MEIOC, MEPCE, MET, METTL1, METTL16, METTL8, MFAP5, MFGE8, MFNG, MFSD2A, MFSD6, MFSD6L, MGAT4A, MGAT4C, MGST1, MICB, MID1IP1, MIPEP, MIPOL1, MISP, MIX23, MKX, MLPH, MLXIPL, MMD2, MMP17, MMP25, MN1, MND1, MNMIP1, MNS1, MOB3B, MOCOS, MOG, MOGAT1, MPP2, MPP7, MPV17L, MPZL2, MPZL3, MREG, MRGPRE, MRGPRF, MRM1, MRO, MRPL11, MRPL3, MRPS34, MRPS9, MSC, MSH2, MSH6, MST1R, MT1E, MT1F, MT1M, MT1X, MT2A, MTCL1, MTHFD1, MTHFD1L, MTHFD2, MTMR12, MTMR7, MTMR8, MTOR, MTUS1, MTX3, MUC16, MUC3A, MUC4, MUCL3, MUSTN1, MYB, MYBBP1A, MYBL2, MYBPC2, MYCL, MYEF2, MYH14, MYH2, MYO19, MYO1E, MYO5B, MYO5C, MYORG, MYRIP, MYSM1, MYT1, N4BP3, NAA15, NAALADL1, NABP2, NACC1, NAGS, NALCN, NALF1, NALF2, NANOG, NANOS1, NARS1, NASP, NAT10, NAT16, NAV3, NBEA, NBEAL2, NCAN, NCAPG2, NCAPH, NCF2, NCKAP5, NCKIPSD, NCR1, NDC1, NDUFAF7, NECTIN1, NEDD4L, NEK8, NELL2, NEU3, NEURL2, NFASC, NFE2, NFE2L3, NGB, NIBAN1, NKAIN1, NKAIN4, NKX1-2, NLE1, NLGN3, NLGN4X, NLGN4Y, NLN, NLRC5, NLRP10, NLRP12, NLRP2, NLRP7, NLRX1, NMNAT2, NMNAT3, NMRK2, NMU, NOCT, NODAL, NOL12, NOL6, NOLC1, NOP14, NOP16, NOP2, NOP56, NOS1, NOS1AP, NOTO, NOVA2, NPAS3, NPAS4, NPBWR1, NPDC1, NPFFR2, NPHS1, NPIPA5, NPM1, NPM2, NPM3, NPPC, NPTX1, NPY2R, NR2C2AP, NR2E3, NR5A2, NR6A1, NRARP, NRIP3, NRK, NRROS, NSG2, NSUN7, NT5DC1, NT5DC3, NTM, NUCLEOLIN, NUFIP1, NUFIP2, NUP155, NUP160, NUP205, NUP210, NUP35, NUTM1, NXNL2, OCIAD2, OCLN, ODAD2, OLA1, OLFM1, OLIG1, ONECUT1, OPCML, OPRD1, OPRK1, OPTC, OR10AG1, OR2A42, OR52A1, OR52N4, OR56B1, ORC1, ORC3, ORM2, OSBPL1A, OSBPL3, OTOG, OTUD7A, OTX1, OTX2, OVOL1, OVOL2, OXCT2, OXTR, P2RX5, P2RY2, PA2G4, PABPC1, PABPC3, PACSIN1, PADI2, PADI3, PAH, PAICS, PAIP2B, PAK1, PAK1IP1, PAK3, PAK5, PALB2, PALM2AKAP2, PANX2, PAPLN, PAQR4, PAQR5, PARD3B, PARD6A, PARN, PARP1, PASK, PATJ, PAWR, PAXIP1, PCDH1, PCDHA1, PCDHB1, PCDHGA3, PCK2, PCLO, PCNX2, PCP4, PCSK1, PDCD11, PDCD2L, PDE5A, PDGFA, PDGFB, PDGFRL, PDP2, PDYN, PDZD4, PEPD, PES1, PEX5L, PFAS, PGAM5, PGAP2, PGBD5, PGCKA1, PGD, PGPEP1, PHB1, PHC1, PHF21B, PHF5A, PHF7, PHGDH, PHLPP1, PHOX2A, PHYHIP, PIEZO2, PIF1, PIGW, PIK3AP1, PIK3CB, PIK3CD, PIK3R5, PIK3R6, PIM2, PIP5K1B, PIP5KL1, PIPOX, PITPNM3, PKD1L2, PKHD1L1, PKLR, PKMYT1, PKN1, PKP3, PKP4, PLA2G3, PLA2G4C, PLA2G7, PLAAT3, PLAAT5, PLCB3, PLCG2, PLCH1, PLCXD1, PLD5, PLEKHA7, PLEKHD1, PLEKHF1, PLEKHG6, PLEKHH1, PLEKHN1, PLP1, PLPP2, PLPPR1, PLPPR4, PLS1, PLXDC2, PLXNB1, PMAIP1, PMEL, PNCK, PNLIPRP1, PNMA2, PNMA8A, PNN, PNPLA5, POC1A, PODXL, PODXL2, POLA1, POLR1B, POLR1G, POLR2M, POLR3E, POLR3G, POMC, POTEI, POU2F2, POU2F3, POU3F1, POU5F1, POU5F1B, PPARGC1B, PPCDC, PPL, PPM1B, PPM1E, PPM1H, PPM1J, PPM1N, PPP1R16B, PPP1R17, PPP1R1A, PPP1R1B, PPP1R1C, PPP1R9A, PPP2R2B, PPP2R2C, PPP2R3B, PPP2R5A, PPP4R4, PPRC1, PRDM10, PRDM14, PRDM5, PREX2, PRIM1, PRIM2, PRIMA1, PRKAA2, PRKAR1B, PRKCG, PRKCI, PRKCQ, PRKCZ, PRKDC, PRKX, PRLR, PRMT8, PRND, PROCA1, PRODH, PROK2, PROKR2, PROM1, PROM2, PRPF8, PRR14L, PRR15, PRR18, PRR19, PRR22, PRR36, PRRG2, PRRG3, PRSS16, PRSS22, PRSS8, PRUNE2, PSAT1, PSEN2, PSIP1, PSMB8, PSMB9, PSORS1C2, PTAFR, PTBP3, PTCHD1, PTGER2, PTGER4, PTGIS, PTPN14, PTPN2, PTPN4, PTPN6, PTPRJ, PTPRR, PTPRZ1, PTX3, PTX4, PUS1, PUS7, PVALB, PWP2, PXN, PXYLP1, PYCR2, PYDC1, PYGL, QRFPR, QSER1, QTRT1, QTRT2, RAB11FIP4, RAB15, RAB17, RAB19, RAB25, RAB38, RAB39A, RAB39B, RAB3B, RAB3IP, RAB6B, RABGAP1L, RAI14, RALGAPA2, RALGPS1, RAMP3, RAP1GAP2, RAPGEF5, RARRES1, RARRES2, RASAL1, RASAL2, RASD2, RASEF, RASGRF1, RASGRP1, RASGRP2, RASL11A, RASL11B, RASSF2, RASSF7, RAVER1, RBBP8, RBBP8NL, RBFOX3, RBM19, RBM27, RBM44, RBM47, RBP7, RBPMS2, RCAN2, RCC2, RDH13, RDM1, RECQL4, REEP2, RELL2, REPS2, RET, RFC2, RFC5, RFLNB, RFWD3, RFX8, RGL3, RGMA, RGPD5, RGPD6, RGS7, RGS7BP, RHBDF2, RHBDL3, RHOV, RHPN1, RHPN2, RIC3, RIMKLA, RIMKLB, RIMS1, RIMS4, RIPK4, RLN1, RMI1, RMI2, RMND5B, RND1, RND2, RND3, RNF125, RNF138, RNF144B, RNF44, RORB, RPAP1, RPGRIP1, RPL17, RPL39L, RPRD1A, RPS10, RPS17, RPS6KA2, RPS6KL1, RRAS2, RRM2, RRM2B, RRP1, RRP12, RRP1B, RRS1, RSKR, RSL1D1, RSPH10B2, RTKN2, RTL4, RTL6, RTL9, RTN3, RTN4R, RTN4RL2, RUFY4, RUMY1, RUMY2, RUNDC3A, RYR1, RYR2, SACK1B, SACK1D, SACK1E, SACK1F, SACK1G, SALL2, SAMD10, SAMD12, SAMHD1, SAV1, SAXO5, SBK1, SBK2, SBK3, SCAMP5, SCG3, SCG5, SCGB3A2, SCLY, SCN1A, SCN2A, SCN3B, SCN4A, SCN4B, SCN5A, SCN8A, SCN9A, SCNN1A, SCNN1G, SCRT1, SCRT2, SEC11C, SEC14L5, SEC14L6, SEL1L3, SEMA4A, SEMA4D, SEMA6A, SEMG1, SEPHS1, SERBP1, SERPINA10, SERPINB4, SERPINE1, SERPINF2, SERTM1, SET, SETD6, SETSIP, SEZ6, SF3A1, SF3A3, SFMBT1, SFN, SFRP1, SFRP2, SFRP5, SFXN5, SH2D2A, SH2D3A, SH2D4A, SH2D5, SH3BGRL2, SH3D19, SH3GL2, SHANK2, SHISA2, SHISA9, SHISAL1, SHISAL2B, SHMT2, SIGLEC10, SIM1, SINHCAF, SIPA1L1, SIRT1, SIX4, SKA3, SLA2, SLAIN1, SLC13A3, SLC13A4, SLC15A1, SLC15A2, SLC15A3, SLC16A10, SLC16A8, SLC17A6, SLC18A2, SLC19A2, SLC1A1, SLC1A2, SLC22A23, SLC22A5, SLC24A2, SLC24A3, SLC24A4, SLC24A5, SLC25A10, SLC25A13, SLC25A19, SLC25A21, SLC25A4, SLC25A48, SLC25A53, SLC27A2, SLC29A1, SLC29A3, SLC2A1, SLC2A14, SLC2A3, SLC30A10, SLC30A3, SLC34A2, SLC35F1, SLC35F3, SLC38A1, SLC38A4, SLC38A5, SLC39A10, SLC41A2, SLC43A1, SLC43A3, SLC44A3, SLC4A10, SLC4A11, SLC51A, SLC52A3, SLC5A10, SLC5A2, SLC5A5, SLC5A6, SLC68A1, SLC6A11, SLC6A3, SLC6A6, SLC7A1, SLC7A11, SLC7A14, SLC7A3, SLC7A5, SLC7A8, SLC8A1, SLC8A2, SLC8B1, SLC9A2, SLC9A7, SLCO4A1, SLCO5A1, SLFN11, SLFN13, SLIT1, SLITRK1, SMARCC1, SMC3, SMCO2, SMIM3, SMIM43, SMN1, SMPDL3B, SMYD5, SNAI3, SNCB, SNTB1, SNTG2, SNX22, SOCS1, SORCS1, SORL1, SORT1, SOSTDC1, SOWAHD, SOX10, SOX13, SOX15, SOX2, SOX3, SPACA4, SPARCL1, SPATA25, SPATA31C1, SPATA32, SPATA45, SPATC1, SPIB, SPINT1, SPINT2, SPMIP5, SPMIP9, SPOCK1, SPOCK2, SPOUT1, SPP1, SPRYD4, SPTSSB, SRCIN1, SRRM4, SSTR3, SSTR5, SSX2IP, ST14, ST6GAL1, ST6GAL2, ST6GALNAC5, ST8SIA3, ST8SIA5, ST8SIA6, STAC, STAMBPL1, STC1, STC2, STEAP1, STEAP2, STEAP3, STIP1, STK31, STK32A, STK33, STMN3, STOX2, STRBP, STUM, STX6, SUPT16H, SUSD2, SV2B, SVOPL, SYCP1, SYK, SYN1, SYN3, SYNDIG1, SYNDIG1L, SYNE2, SYNE4, SYNGAP1, SYNGR2, SYNGR3, SYNJ2, SYNPO2, SYP, SYPL2, SYT12, SYT13, SYT14, SYT16, SYT3, SYT4, SYT6, SYT7, SYTL2, TAC4, TACC2, TACC3, TACR1, TACR3, TACSTD2, TAF4B, TAFA3, TAFA4, TAFA5, TAGLN, TAP1, TARS1, TAS2R3, TBC1D14, TBC1D2, TBC1D8, TBX10, TC2N, TCAP, TCERG1L, TCF7L1, TCL1B, TCN2, TCOF1, TDRP, TEAD4, TEC, TEDC2, TENM2, TENT5B, TERF1, TERT, TESC, TESMIN, TET1, TEX10, TEX13B, TEX15, TFAP2C, TFAP4, TFB1M, TFCP2L1, TFF3, TFPI2, TGFA, TGIF1, TGS1, THBS2, THBS4, THEM5, THNSL1, THOP1, THRAP3, THTPA, THUMPD2, TIAM2, TICRR, TIMCC, TIMELESS, TIMM44, TIMM8A, TIMP4, TINAGL1, TJP2, TJP3, TLCD1, TLCD3B, TLDC2, TLE1, TLK1, TLL2, TLR3, TM4SF18, TM7SF3, TMC1, TMC5, TMEFF2, TMEM125, TMEM132B, TMEM132D, TMEM145, TMEM151B, TMEM163, TMEM177, TMEM178A, TMEM178B, TMEM191B, TMEM213, TMEM229B, TMEM253, TMEM266, TMEM268, TMEM38A, TMEM45B, TMEM52, TMEM61, TMEM63A, TMEM82, TMPRSS2, TMPRSS3, TNFRSF10A, TNFRSF11A, TNFRSF12A, TNFRSF8, TNFSF11, TNFSF13, TNFSF15, TNK1, TNMD, TNN, TNNC2, TNPO3, TNRC6C, TNXB, TONSL, TOP1MT, TOX, TOX3, TP53, TP73, TPD52, TPO, TRABD2A, TRAF3IP2, TRAP1, TRERF1, TRIM15, TRIM22, TRIM31, TRIM37, TRIM54, TRIM56, TRIM71, TRIM72, TRIM9, TRIML2, TRIP13, TRMT1, TRMT61A, TRNP1, TRPC4, TRPC5, TRPM1, TRPM2, TRPM3, TSACC, TSGA10, TSGA10IP, TSPAN33, TSPO2, TSR1, TTBK1, TTC27, TTC39A, TTC39C, TTC9, TTF1, TTF2, TTI1, TTK, TTLL12, TTLL2, TTLL6, TTPA, TTYH1, TUBA4A, TUBA8, TUBB2A, TUBB2B, TUBB4A, TWNK, TXLNG, TXNRD2, TYSND1, TYW1B, UBXN2B, UCMA, UCP1, UGP2, UGT3A1, UGT8, ULBP1, ULK4, UNC13A, UNC13B, UNC5A, UNC5D, UNC80, UNC93A, UNG, UPF2, UPK1A, UPK3A, UPK3B, URB1, URB2, USF3, USH1G, USO1, USP18, USP28, USP44, USP9X, UTF1, UTP14A, UTP20, UTP25, UTP4, VASH2, VAT1L, VAV1, VAV3, VCL, VEPH1, VGF, VGLL3, VIL1, VIPR1, VRTN, VSIG1, VSIG10, VSNL1, VSX2, VWA5B1, VWC2, VWDE, WARS1, WDHD1, WDPCP, WDR12, WDR4, WDR43, WDR49, WDR62, WEE1, WFDC8, WIPF3, WNK2, WNK3, WNT10B, WNT4, WNT8B, WNT9A, WSCD1, WSCD2, WWC1, WWC2, WWP2, XG, XKR6, XKR7, XKRX, XPO5, XPOT, XRCC2, XRCC5, XYLT1, YBX2, YPEL1, ZAR1, ZAR1L, ZBTB24, ZBTB3, ZBTB32, ZBTB44, ZBTB8B, ZCWPW1, ZDHHC12, ZDHHC19, ZDHHC22, ZDHHC23, ZFP57, ZFYVE26, ZFYVE28, ZGRF1, ZHX2, ZIC2, ZIC3, ZIC5, ZMAT1, ZMAT4, ZMIZ2, ZMYND15, ZNF101, ZNF107, ZNF114, ZNF121, ZNF134, ZNF141, ZNF165, ZNF202, ZNF219, ZNF253, ZNF267, ZNF273, ZNF296, ZNF331, ZNF33B, ZNF341, ZNF385C, ZNF398, ZNF423, ZNF460, ZNF480, ZNF483, ZNF486, ZNF488, ZNF493, ZNF512B, ZNF519, ZNF525, ZNF544, ZNF551, ZNF57, ZNF578, ZNF587B, ZNF589, ZNF616, ZNF649, ZNF660, ZNF677, ZNF678, ZNF695, ZNF721, ZNF730, ZNF74, ZNF766, ZNF782, ZNF808, ZNF845, ZNF850, ZNF860, ZNF883, ZNF90, ZNF93, ZPR1, ZSCAN10, ZSCAN16, ZSWIM1, ZSWIM5
Column: 13287_2023_3290_MOESM2_ESM.xlsx-supplementary_table2-Table_S2_down-regulated_genes_in_crotonate_treated_H9-LTR7_GFP_cells
Caption: isolated using the RNeasy Mini Kit (Qiagen) and reversely transcribed using reverse transcriptase (Vazyme, R**2**)  Additional file 2. Table S1. Up-regulated genes in crotonate treated H9-LTR7 GFP cells; Table S2. Down-regulated genes in crotonate treated H9-LTR7 GFP cells; Table S3. Up-regulated genes in crotonate treated hEPS cells; Table S4. Down-regulated genes in crotonate treated hEPS cells; Table S5. Large-scale analysis of lysine crotonylated proteins in crotonate treated pluripotent stem cells; Table S6. Gene ontology analysis of crotonylated proteins in response to crotonate treatment that were identified by LC/MS-MS; Table S7. Quantitative PCR primers used in this study

Genes (420): ABHD12B, ABI3, ACHE, ACKR3, ACOX3, ACSM4, ACVRL1, ADAM19, ADAMTS4, ADAMTSL4, ADGRE2, ADGRE5, ADGRF4, ADGRG7, ADGRL4, ADORA2A, AHNAK2, ALOX5, ALPK3, ALS2CL, ANGPT4, ANKRD1, ANKRD33B, ANKRD34A, ANO9, ANXA1, APOBEC3B, APOBEC3D, APOBEC3F, APOBEC3G, APOL3, ARHGAP40, ARHGEF15, ARRB1, ATXN1, BATF2, BATF3, BDKRB2, BHLHE22, BHLHE40, BRDT, BSPRY, C1QL4, C3, C4orf50, CASP10, CASP8, CASQ1, CAV2, CBR3, CCDC81, CCKBR, CCL2, CCR7, CD177, CD300E, CD48, CD70, CD74, CDC42EP5, CDH22, CDK5R2, CDKN2B, CER1, CFD, CFLAR, CHRNA1, CILP, CLDN4, CLDN7, CLIC6, CMKLR1, CNGA4, COL5A2, COL5A3, COL6A3, COL7A1, CORO2A, CREB5, CRHBP, CRIP1, CRLF1, CSDC2, CSRNP1, CTSF, CXCL1, CXCL2, CXCL3, CXCL5, CXCL8, CXCR4, CXCR5, CYGB, CYP26A1, CYP3A5, DACT2, DCLK3, DDI2, DDX60L, DES, DHRS2, DIO3, DKK4, DLC1, DNMT3L, DOC2B, DPPA2, DRGX, DSC3, DSCAM, DTX3L, DUSP8, EBI3, ECM1, ECSCR, EEF1A2, EFHD1, EGF, EHD2, EID3, ELF3, ELOVL2, ENG, ENTPD2, EPPK1, EPSTI1, ESAM, EVI2B, EVPL, EXOC3L2, F12, FAM20A, FGD5, FGF17, FGFRL1, FMN2, FOSL1, FOXI1, FOXQ1, FOXS1, FZD5, GABRA1, GAL, GATA3, GATA4, GATA6, GDF15, GIPC3, GIPR, GLIPR1, GOLGA8K, GP1BB, GP6, GPR37, GPR39, GPR4, GPR78, GRIN2D, GSC, HCK, HELZ2, HES2, HES4, HHEX, HKDC1, HLA-B, HLA-DRA, HLA-F, HSH2D, HSPB8, ICAM1, IER3, IFI16, IFI27, IFI30, IFI44L, IFI6, IGFBP6, IGFBPL1, IL11, IL17RA, IL18R1, IL1A, IL2RB, IL32, IL33R, IL6, IL6R, INPP4B, INSYN2B, IP6K3, ITGA3, ITGA9, ITGAX, ITLN2, JAKMIP1, KCNB2, KCNF1, KCNH7, KCNJ5, KCNK12, KCNK6, KIFC3, KLC3, KLF2, KLF5, KLK6, KREMEN2, KRT15, KRT17, LAMB3, LAMC3, LAMP3, LAPTM5, LCK, LDLRAD4, LEFTY1, LEFTY2, LGALS1, LGALS12, LGALS9, LHX1, LIPH, LMNTD1, LONRF3, LOXL4, LRG1, LRRC38, LTB, LZTS1, MAGED4, MAMDC2, MATN3, MATN4, MCAM, MCTP2, MELTF, MISP, MIXL1, MLPH, MMP9, MOBP, MUC4, MX1, MYCT1, MYO1F, MYOCD, MYOG, MYRIP, NATD1, NBL1, NCR1, NFIC, NLRP12, NLRP7, NOX4, NPPB, NR0B1, NTN1, NTS, NXPH4, OAS1, OAS2, OAS3, OASL, OLFML2A, OLR1, OSGIN1, OSMR, OVCH2, PAG1, PARP10, PARP12, PCP4L1, PDE4D, PDGFB, PDLIM3, PDZD7, PGF, PHLDA2, PHOSPHO1, PIK3CD, PIK3R5, PIK3R6, PKHD1L1, PLAU, PLCXD3, PLD1, PLEKHA2, PLP2, PLPP4, PLXNA2, PLXNA4, PLXND1, PMEPA1, POMK, POTEI, POU2F3, PPP1R13L, PPP1R14A, PPP1R16B, PRDM1, PROSER2, PRSS12, PSMB9, PTAFR, PTGER4, PTHLH, PTPRH, PTPRN, PYY, RAB17, RAB31, RAB37, RAC2, RASGRP3, RASL10A, RFPL2, RGCC, RNF223, RRAD, RTBDN, RUNX3, S100A14, S100A3, S1PR3, S1PR5, SACK1A, SACK1F, SAMD9, SCARF1, SEMG1, SERPINB9, SERPINE1, SEZ6L, SFN, SH2D3A, SHB, SHFL, SLC16A3, SLC22A1, SLC2A14, SLC34A2, SLC35F3, SLC36A2, SLC40A1, SLC46A3, SLC52A3, SLC5A9, SLC6A17, SLFN5, SMIM11, SNAP25, SOX17, SOX18, SP100, SPOCK1, SPP1, SPSB1, ST6GALNAC2, STC1, STMN2, SULT1A4, SULT1C4, SYNE3, SYNM, SYNPO, SYNPR, SYT17, SYT4, TAGLN2, TAP1, TBX1, TBXA2R, TCEAL7, TDRD7, TFCP2L1, TFF1, TFPI2, TGFB1, TINAGL1, TLE2, TLR6, TM6SF1, TMBIM1, TMCC3, TMEM119, TMEM130, TMEM154, TMEM200B, TMEM54, TNC, TNF, TNFAIP3, TNFRSF9, TNFSF14, TNFSF9, TNR, TNS4, TOR4A, TOX2, TP53TG5, TRIB3, TRIM38, TRIM47, TRPA1, TRPM2, TRPV2, TSPEAR, UAP1L1, UCN2, UPK1B, VGF, VWF, WFDC2, XAF1, XKR4, ZAP70, ZNF460, ZYG11A
Column: 13287_2023_3290_MOESM2_ESM.xlsx-supplementary_table3-Table_S3_up-regulated_genes_in_crotonate_treated_hEPS_cells

Genes (96): ABI3BP, ADCYAP1R1, AFP, AGTR2, AKR1D1, AMIGO3, APELA, ASCL1, ATOH1, BTBD17, C16orf89, C6orf141, CAMKV, CBLN1, CDH9, CEND1, CHURC1-FNTB, CLEC10A, CNTN2, COL9A1, CRB2, CUZD1, CXCL12, DAZL, DLL1, EFCC1, EGR2, EGR4, ELMOD1, EN1, F2, FAM181A, FEZF1, FGB, FGF3, FGFBP3, FMC1-LUC7L2, FOXB2, GALP, GDF7, GDPD2, GRB14, GTF2IRD2, HABP2, HES3, HESX1, HOXA2, HOXB1, HSPE1-MOB4, HTR3A, HTR7, IDO1, IRX2, LINGO1, LMX1A, LRP2, LRRC3B, LRRC4, MAB21L2, MAP6, MEDAG, MMRN1, MSANTD3-TMEFF1, MTTP, MYBPC1, NECAB2, NEUROD4, NEUROG1, NLGN3, NPAS4, NTRK2, OLIG3, OTX1, PAPLN, PRMT8, PTPRO, RFX4, RHBDL3, RPS10-NUDT3, RSPO2, RSPO3, SCN4B, SLX1A, SOX1, SOX21, TIGD3, TMEM132E, TTR, TTYH1, VAT1L, VGLL3, WNT1, WNT3A, WNT7B, WNT8B, XK
Column: 13287_2023_3290_MOESM2_ESM.xlsx-supplementary_table4-Table_S4_down-regulated_genes_in_crotonate_treated_hEPS_cells

Paper: PMC10071711
